Paper: PMC7771722
Source: Rummagene, which extracts columns of genes from supplementary tables. Genes are given as human symbols even where the study used another organism, and not in the table's order.

Column: Table_1.xls-Table_S1-Unnamed_2
Caption: Click here for additional data file
Genes (28): CLEC4C IDO1 CD4 CD40 B2M CCL5 EVI2B CD8A IL12RB2 CCL16 HLA-E DDX4 BTLA VSIR BACH2 CD2 CCL17 IFNG ITM2C GPR146 CD83 CXCL10 PMCH KLRC1 CMA1 CD1A PRF1 PDCD1

Column: Table_1.xls-Table_S1-Unnamed_3
Caption: Click here for additional data file
Genes (26): LAG3 HSD17B11 CCL22 CD38 GZMA SELP KLRF1 IFIT1 BANK1 CD226 HLA-A CXCL13 CD19 VSIR LAIR2 TPO LAMP3 CD274 MS4A2 CXCR3 TMPRSS6 CD58 TBX21 CD1E CD68 PLAT

Column: Table_1.xls-Table_S1-Unnamed_4
Caption: Click here for additional data file
Genes (23): LGALS9 THEMIS2 CTLA4 CTSC IFIT2 CD160 TGFBR2 CD70 CD27 CD209 TAP1 HLA-C CXCR5 TPSAB1 BLK CCL1 CD8B SMAD2 AHR GZMB CCND1 CLEC5A KDM6B

Column: Table_1.xls-Table_S1-Unnamed_5
Caption: Click here for additional data file
Genes (18): CXCL10 TNFRSF9 MEGF9 CYBB LAPTM4B BTLA LGMN CCL13 IFIT3 STAT4 IL3RA CD28 GLYR1 PDCD1LG2 CXCR6 CXCL2 ICOSLG CD244

Column: Table_1.xls-Table_S1-Unnamed_6
Caption: Click here for additional data file
Genes (16): CD274 NECTIN3 CD38 HLA-DQB1 CD40LG GATA3 TFRC MNDA CXCL13 ICOS SLAMF1 PLAUR IRF7 FUCA1 CD79A CCL14

Column: Table_1.xls-Table_S1-Unnamed_7
Caption: Click here for additional data file
Genes (17): ICOS TGFBR3 CTLA4 NLRP12 IL12RB2 CD80 IRF8 RNF145 F5 CXCL9 CD79B HLA-DQB2 ISG20 GPNMB TNFSF14 IL26 AIM2

Column: Table_1.xls-Table_S1-Unnamed_8
Caption: Click here for additional data file
Genes (16): PDCD1LG2 MMP7 MX1 NETO2 HAVCR2 IL11RA PADI4 FCRL1 TNFSF15 LILRA4 HLA-DQA2 GNLY LTA HS3ST2 TIGIT SLAMF1

Column: Table_1.xls-Table_S1-Unnamed_9
Caption: Click here for additional data file
Genes (16): ICAM1 CSF2 SELL TIGIT CCL11 ADAT2 PHEX TNFSF18 MX2 KLRD1 TNFRSF18 LGMN GZMB HLA-DQA1 FCRL3 LAG3

Column: Table_1.xls-Table_S1-Unnamed_10
Caption: Click here for additional data file
Genes (15): IFNG CD70 PLD4 CHST2 IL4I1 MX2 IRF4 HLA-A TNFSF4 TNFRSF25 RSAD2 MMP9 HVCN1 LAIR1 TRANK1

Column: Table_1.xls-Table_S1-Unnamed_11
Caption: Click here for additional data file
Genes (14): CTLA4 TNFSF10 IL33 IL12A PRKCQ HLA-DMA PTCRA TNFSF9 TIGIT TNFRSF4 TNFSF8 TM4SF19 CXCL9 RALGPS2

Column: Table_1.xls-Table_S1-Unnamed_12
Caption: Click here for additional data file
Genes (9): TNFSF9 FCRL5 ICOSLG IL12B NFE2L3 ANXA1 HLA-DOB CXCL12 TNFRSF8

Column: Table_1.xls-Table_S1-Unnamed_13
Caption: Click here for additional data file
Genes (8): KIR3DL1 TNFRSF9 HLA-DRB1 SIRPG CXCL10 TLR2 IRF1 LIMA1

Column: Table_1.xls-Table_S1-Unnamed_14
Caption: Click here for additional data file
Genes (8): TNFSF14 CD86 PRF1 HFE IL1R2 LPXN BMPER PLA2G2D

Column: Table_1.xls-Table_S1-Unnamed_15
Caption: Click here for additional data file
Genes (7): PDCD1 STAT1 IL2RG BMP8A HLA-B ITGA2 ICOS

Column: Table_1.xls-Table_S1-Unnamed_16
Caption: Click here for additional data file
Genes (7): MX1 CCL5 CXCL11 LAIR1 HLA-DRB5 TBX21 HSDL2

Column: Table_1.xls-Table_S1-Unnamed_17
Caption: Click here for additional data file
Genes (6): HLA-DOA LCK HTATIP2 TNFRSF8 HMOX1 IL21R

Column: Table_1.xls-Table_S1-Unnamed_18
Caption: Click here for additional data file
Genes (6): TRAF3IP3 CD276 HLA-DPB1 TNFSF15 FKBP1A IL17B

Column: Table_1.xls-Table_S1-Unnamed_19
Caption: Click here for additional data file
Genes (6): TNFRSF9 CD86 TIRAP TNFRSF14 HLA-DRA TIGIT

Column: Table_1.xls-Table_S1-Unnamed_20
Caption: Click here for additional data file
Genes (5): IL33 CCR8 MAL ILF2 IDO2

Column: Table_1.xls-Table_S1-Unnamed_21
Caption: Click here for additional data file
Genes (5): PTGES CD276 CX3CR1 LTA LILRB1

Column: Table_1.xls-Table_S1-Unnamed_22
Caption: Click here for additional data file
Genes (6): HLA-F SLC35F2 DOK2 CD40 CCR8 TNFRSF12A

Column: Table_1.xls-Table_S1-Unnamed_23
Caption: Click here for additional data file
Genes (6): IL21R TNFSF12 HLA-G CD6 TNFRSF4 SCARB1

Column: Table_1.xls-Table_S1-Unnamed_24
Caption: Click here for additional data file
Genes (6): CSF3 PAG1 CD14 AHCYL1 HLA-DMB TNFSF14

Column: Table_1.xls-Table_S1-Unnamed_25
Caption: Click here for additional data file
Genes (6): LAX1 HLA-DPA1 BLNK TNFSF4 HHLA2 SOCS2

Column: Table_1.xls-Table_S1-Unnamed_26
Caption: Click here for additional data file
Genes (5): PLEK IFIT3 BMP3 ETV7 CD244

Column: Table_1.xls-Table_S1-Unnamed_27
Caption: Click here for additional data file
Genes (5): CD274 RETNLB PIK3CD CX3CL1 BCL2L1

Column: Table_1.xls-Table_S1-Unnamed_28
Caption: Click here for additional data file
Genes (5): IFIT2 RRAGB SLAMF1 BMP5 HAVCR2

Column: Table_1.xls-Table_S1-Unnamed_29
Caption: Click here for additional data file
Genes (5): ACSL4 CXCR2 ISG15 XCL1 CD27

Column: Table_1.xls-Table_S1-Unnamed_30
Caption: Click here for additional data file
Genes (5): GPR171 BTLA CHRNA6 TNFRSF10D OAS2

Column: Table_1.xls-Table_S1-Unnamed_31
Caption: Click here for additional data file
Genes (5): BMP2 BATF REL XCL2 LGALS9

Column: Table_1.xls-Table_S1-Unnamed_32
Caption: Click here for additional data file
Genes (5): OAS3 TMIGD2 CXCL14 TBX21 LAX1

Column: Table_1.xls-Table_S1-Unnamed_33
Caption: Click here for additional data file
Genes (5): ADPRH CD44 CD28 CCL28 CD2

Column: Table_1.xls-Table_S1-Unnamed_34
Caption: Click here for additional data file
Genes (5): CD53 CXCL3 CD48 TNFRSF4 PPARG

Column: Table_1.xls-Table_S1-Unnamed_35
Caption: Click here for additional data file
Genes (5): BST2 ANKRD10 BMP6 KLHL6 TNFRSF25

Column: Table_1.xls-Table_S1-Unnamed_36
Caption: Click here for additional data file
Genes (5): SLAMF6 OAS1 CCL21 CD274 CD40LG

Column: Table_1.xls-Table_S1-Unnamed_37
Caption: Click here for additional data file
Genes (5): CXCL9 CD40 NOX1 ADORA2A CASP1

Column: Table_1.xls-Table_S1-Unnamed_38
Caption: Click here for additional data file
Genes (5): CCL23 VTCN1 PLA2G2A LY75 SIT1

Column: Table_1.xls-Table_S1-Unnamed_39
Caption: Click here for additional data file
Genes (5): NPTN IL6 CD160 IFIT1 TNFRSF4

Column: Table_1.xls-Table_S1-Unnamed_40
Caption: Click here for additional data file
Genes (5): CD79A IFITM3 CD44 SSTR3 TNFRSF18

Column: Table_1.xls-Table_S1-Unnamed_41
Caption: Click here for additional data file
Genes (5): GRSF1 IL1RN IL17RD TNFSF18 CD247
